Gene lists read by software from the paper's tables and supplementary files (Rummagene). Names were converted to human gene symbols, whatever the organism studied; row order is not kept.

Genes (34): ADORA1 APLN ASGR1 BDKRB1 CETP CPB2 CRHR2 CYP11B2 DGAT1 DGAT2 F2 GCGR GCK GDF15 GLP1R HSD11B1 IL1B INSR KIT LCAT LDLR MC4R MME P2RY12 PCSK9 PTGIR REN S1PR1 SCN9A SLC2A4 SPP1 TGFB1 TNFSF13B VCAM1
Column: Table_2.XLSX-compounds-Gene_Target
Caption: Click here for additional data file

Genes (34): ADORA1 APLN ASGR1 BDKRB1 CETP CPB2 CRHR2 CYP11B2 DGAT1 DGAT2 F2 GCGR GCK GDF15 GLP1R GPR142 HSD11B1 IL1B INSR KIT LCAT LDLR MC4R MME P2RY12 PCSK9 PTGIR REN S1PR1 SCN9A SLC2A4 SPP1 TGFB1 TNFSF13B
Column: Table_1.XLSX-Target_Table-Target
Caption: mRNA inhibition, and small molecule. Among non-NA target drug assets, there are 56 targets (**Supplementary Data**)  Click here for additional data file

Paper: PMC9940660
